Source: Rummagene, which extracts columns of genes from supplementary tables. Genes are given as human symbols even where the study used another organism, and not in the table's order.

Genes (8): CASP10, KLK3, HDGF, SERPINA3, C5, POGLUT3, PRSS3, IGFBP3
Column: elife-101584.nxml-Table_1-Genome-wide_association_studies

Genes (1715): TEK, TIGIT, MAP2K3, MDGA2, MAPK9, PNLIPRP2, CCN4, FAP, OBP2B, IER3, BDNF, GCLM, ALDOC, TLR2, RAB1A, FOXO3, CRP, PLTP, DNAJA4, HJV, CD109, LRIG1, HGFAC, MPPED2, ICAM4, SAA2, TPSB2, IDO1, GFER, PLXNA1, OXT, FUT8, CCL5, CBLN1, GLCE, CHST9, TREM2, IL17RD, RTN4IP1, CEL, NT5C, IGFBP5, NMRAL1, GSTT2B, PARK7, DPP7, NMT2, CSGALNACT2, RBP7, FOLH1, OLFML3, AGT, IFNGR1, KRT1, KYAT3, ABHD10, NOTUM, TFF2, DNAJB12, STX7, MMP16, FUT5, C1RL, ROR1, GCA, USP8, CD14, NCF1, MAN1A2, SERPINB8, SEMA7A, GNGT2, FLRT2, DUT, LRP8, LGALS3BP, CCL25, LHB, DECR2, IGFBP1, CLEC4G, CPLX2, SPINT2, ELMO1, PCYOX1, JUND, KYNU, APOL3, DNAJC27, SHANK3, F2, AP1G2, CRLF1, TNC, EPO, NADK, SMAD1, THBS2, FUT3, ANG, ADH7, DPT, CD300A, PGLYRP1, SEPTIN11, PI3, PRDX1, NELL1, CFB, NPNT, UBE2N, TYRO3, VEGFC, DCTD, SLITRK1, TIMP2, PLEK, ATF6, NID2, REG1A, FCRL3, IL11RA, THSD1, S100A6, CPM, SAT2, CTSF, MMP1, KLKB1, GFUS, CRYBB1, PLG, IGF1R, PSG4, FN1, SIGLEC12, CX3CL1, TBCE, TAGLN, SORCS1, FSTL3, RNASE2, LAG3, PSMD9, LILRB2, FAM171A1, F5, SMOC2, F13B, IFNL3, CNTFR, TAFA5, OLA1, F10, DSCAM, MANSC4, ESD, DPY30, RBP1, TSTD1, A4GNT, RPIA, SH3BGRL2, VAT1, CEACAM8, CXCL1, NRCAM, LANCL1, IL1R1, RETN, LRRC32, KNG1, TNFRSF11B, TSSC4, CCL27, LGALS3, CLEC11A, TAX1BP3, FGG, SERPINA9, CHAD, CDON, IL5RA, C1orf56, EGFR, CBR3, POLM, OLFM1, CD300C, GMDS, SPINT1, PARP1, GSTM3, SNAP29, ARHGAP25, IRF2, PNLIPRP1, MFNG, PPP1R1A, RAD23B, KPNA6, DCLK1, NCR3, CAMK2D, MZB1, NEU1, SELENOW, CXCL16, CD68, NUCB1, UNC5B, THBS1, PLEKHA7, VPS26A, EGF, YWHAB, UGT1A1, CD200R1, ADH1A, TNFRSF1B, ADGRF5, BTC, CHRDL2, ICOSLG, MLN, MUC16, LAMC2, IGLON5, SPHK1, SYT11, SIGLEC1, PDLIM1, XRCC4, TLR1, DLL4, UBLCP1, TALDO1, TGM4, IL16, KLK14, PRCP, VARS1, PCBD2, LDHA, C4BPA, CXCL8, ARHGAP45, APCS, CSF1R, CA8, C1S, KLK12, INPP5B, DMKN, PPP2R5A, FCGR3A, PROC, WFIKKN1, C3, FJX1, COL15A1, SAA4, ERO1B, SPARC, LYPD3, FTCD, REN, ALDOB, ADI1, ECI2, ECI1, MXRA7, SYK, CCDC134, DUSP28, TXNL4B, RGS18, GPT, CPXM1, CRABP2, NFASC, CFHR5, CYRIB, CDKN2D, RIDA, STAT3, RAB31, SPP1, HYAL1, ANXA11, DNAJB11, ARSA, HEXIM2, LRP12, C7, IL18R1, NPPB, MCEE, CTSO, TNFSF13B, APRT, NTM, ABO, PREP, CST6, SPINK5, TF, CLEC1B, OVCA2, PMVK, NTRK2, CD177, VIT, OMG, PTPN7, GCKR, MASP1, BPNT1, AKR7A3, SPINK7, SARS2, CFD, RARRES1, SH3BGRL3, ACAA1, MINPP1, ALOX15B, CYB5A, PCOLCE2, RPN1, CCL7, DSG2, NAP1L4, PDHX, LCP1, CDNF, IL18RAP, MFAP2, DNER, RFESD, LGMN, LAP3, IHH, HAGH, CILP2, ASB9, EDAR, SCG3, OLFM2, IL22RA2, CD58, UNC5D, ACAP2, CTSD, COLEC11, HMBS, LRPAP1, COLGALT1, CYB5R2, COL6A1, GABARAPL2, PTK7, UROS, TCN1, BCAN, TLR3, PSAPL1, SEMA3C, FAIM, SFRP1, GAS1, LGR4, REG3A, MPST, CACNA2D3, DARS1, MATN3, SBDS, APOA5, HMOX1, CETN3, IL20RA, ADH1C, PPIL1, MAN1C1, TMEFF1, PNP, HIBCH, DEFB4A, DNAJC17, INHBA, LGALS4, MCEMP1, PRG3, PTN, HHIP, CFHR3, EPHB6, ADH1B, RNASE1, IL6ST, VTA1, GLRX3, PSG3, NCAN, KLK11, SNCA, DKK1, LZIC, CNN1, SNUPN, ADAMTSL2, G3BP1, NAAA, MDK, MICB, COMP, CTRB2, CNRIP1, NID1, ERBB3, ST13, POGLUT1, IGSF8, MUSK, PPIC, MAP2K1, CHMP3, ADH4, NCR1, GUCA2B, IVD, DBNL, TXNDC12, EFNB2, HEXIM1, DTD1, COL6A2, ISOC1, POMC, ASRGL1, COMT, ANGPT2, PELO, GDI2, A4GALT, ADH5, SEMA4C, KLK10, HTATIP2, SGK3, KIRREL2, ADAM9, CST1, IL9, VWA2, CLN5, CCL18, CSK, SNPH, DNAJC30, SERPINC1, TNFSF15, LRRC15, SERPINF2, BOLA3, NLGN1, AGFG1, NT5C3B, HS6ST1, IGDCC4, HSPA1L, SIGLEC9, MANF, TNXB, HGD, B3GNT8, INHBC, SCGN, STC1, SERPINB1, MAPK8, FSTL4, PSAT1, ESAM, B4GALT2, PEBP1, PSME1, GOLM1, FSTL5, SPARCL1, RAB6B, VWF, ELANE, ARB2A, DNAJB14, NMB, LGALS9, NRXN3, SHBG, CFL2, ALPG, PDLIM4, ART3, C2, BMP7, MRC1, SLAMF7, NUDT9, ENTPD6, ACAT2, ALDH3A1, ARPC1B, EPHB1, GUSB, KPNA2, ERLEC1, CD4, HSPB1, SDF2L1, DNAJB6, MAGI2, ADIPOQ, TNFRSF21, CYB5D2, WFDC1, RBP4, PTGR3, GSTP1, LILRB5, NMRK1, CDHR5, PGLYRP2, TGFBI, PTPRS, APLP2, ITIH5, NAXE, ANKRD27, ITIH3, GFRA2, ATOX1, IDI2, GAPDH, FHIT, GALNT16, DLK1, CCDC126, ACAT1, NTN1, ANGPTL1, ALKBH3, FTL, SEMA6B, PTEN, REXO2, PDCD6, ERAP1, PKLR, UBXN2B, CASP3, ACOT13, PLCG2, RPS6KA1, BMP1, ADK, IBSP, TFPI, FCGR2A, DDX19A, EFEMP1, ANXA2, B3GALT6, CBL, TP53I3, GALP, PCSK2, ISLR2, PPCS, TAPBPL, STAT6, FKBP1B, APOBEC3G, GNRH2, ACADM, PLCG1, BPIFB1, PRPSAP2, SELL, IGFBP6, RGMA, DNAJB4, SCIN, CXCL5, EPHA5, PDK1, SFTA2, UBASH3B, CBLIF, ENPP6, ADPRS, DDX19B, PTGDS, HP, BET1L, NPDC1, AZGP1, HOMER2, LYPLAL1, CST4, PCBD1, CPN2, LIFR, ACVRL1, FGFR1, SDCBP2, FGFBP1, PRPSAP1, FABP2, SAR1A, SLITRK3, ROR2, HTN3, GPCPD1, AHSG, CCL28, CHST4, LILRB1, PLD3, PAWR, ARF4, CHGB, ALCAM, DNAJB9, ETFA, EIF2B1, B3GNT2, CRTAC1, MGAT4B, TLL1, MAPK13, FGFBP3, POLI, HPGDS, RARRES2, HS6ST3, PLA2G12B, QDPR, TEPSIN, MPIG6B, CROT, GSTA1, UST, CDH5, REG1B, H1-10, S100A12, FKBP2, PNLIP, GRAMD1C, SERPING1, GMPR, CFH, APOC1, CBLN4, CLEC12A, VEGFA, SERPIND1, NEK7, GLRX2, S100A9, PPP1R14A, TGM3, HAVCR2, FCGR2B, CRAT, IGFBP7, IGFLR1, PMM2, IL2RA, SIAE, CST3, ACY1, AASDHPPT, MGP, VASN, IL33R, LRRTM4, CNP, C9, CPA4, SRGN, SEMA4D, FER, IL17B, FAM3D, TRDMT1, BLVRB, TMEM106B, IL17RA, BOC, SERPINE2, IL36R, ESM1, CNTNAP2, KLC1, VWC2, SVEP1, SEZ6L, CRYZ, TES, EFNA5, AOC2, ZG16B, PXDN, LOXL3, DNAJB1, NSF, MANBA, CPQ, MMP9, CNDP1, NSFL1C, AIF1, ENPP2, PLA2G7, ARL4D, RBP5, EPHA4, AKR1C4, ENO3, TNFAIP8, MTHFD1, SH3BP2, LILRB3, S100A14, RAB22A, NRP1, FAM20B, PRKCA, DEFB1, EPHA10, ANGPT1, ATRN, CST7, PPIH, CD86, DPEP2, TEC, RIPK2, GBP1, VAV1, TINAGL1, FGL2, APOH, QSOX2, IRAK4, DDT, COL2A1, GRN, FAM177A1, SPOCK2, LDHB, MCF2L, VWA1, NME4, ADGRE2, PECR, CHI3L2, MAPKAPK2, MMP13, SCARF1, OPCML, ARL3, IL1RAP, GLTPD2, RNASE4, CCL11, OMD, KLK7, RCAN1, BPHL, A1BG, LCN2, WBP2, SERPINE1, TIRAP, GAA, ICAM1, CAPN2, PCSK7, DSC2, BST1, F7, CHST12, SCARA5, CHIT1, GOLM2, CRHBP, THYN1, FGF2, ANTXR2, C8G, B4GALT7, PRKCB, NIT2, FASN, SELE, CRISPLD2, CHST11, ENPEP, MAX, SIGLEC6, BTD, HBZ, TRIL, APOM, FCN3, GRAP, RFK, GHR, ARSB, PROS1, BTNL8, MXRA8, CNTN1, RRM1, LGALSL, GNPDA1, SERPINB5, GRHPR, PDE4A, FOLR3, NT5C3A, EIF1AD, BRSK2, FLT1, CINP, ASL, VOPP1, VIM, NUDT1, WARS1, S100A2, HPCAL1, APOE, ITIH1, ANXA7, CRNN, SF3B4, CCL17, NBL1, TMEM132D, EPB41, TXNDC5, ACP5, TAC1, MSR1, COL6A3, SECTM1, CXCL9, GPNMB, FAH, RBM17, LILRA5, APP, FGFR3, TREM1, SLAMF6, CELA2A, NTRK3, SERPINA4, PCSK9, PPIE, MMP2, CCL14, ART4, SERPINA10, TREML2, CAPG, CD55, IL15RA, ADAMTSL1, COL10A1, TG, FCGR3B, NAGPA, CD160, AK1, ITLN1, IL1RN, GLO1, ACP6, PGM1, ADAMTS5, ICAM5, LARGE1, PILRA, GZMB, IFNAR1, TLE5, PDCD5, IDI1, GSR, PSG7, SCO2, ALDH3B1, CFHR1, BCL10, FCRL1, CEMIP2, PATE4, LSAMP, INHBB, KIR2DL4, BIN1, UAP1, PAK4, NPTXR, LGALS2, MYOM2, LCT, AGRN, LIPN, MMP8, GC, RAB21, TAGLN2, BID, KIR2DL3, PROK2, MPO, QPCTL, FSTL1, MYBPC1, NPL, MAN2B2, CKMT1A, TIMP4, ASF1A, LTA, SMAP1, UNC5C, MYZAP, HDHD3, AKR7A2, NDE1, GMPR2, MYORG, OAF, TSG101, HNRNPAB, DCTPP1, POMGNT2, MAP3K3, FAS, GPC6, PDGFD, ITPKA, NPPA, ESS2, FCRL4, CDCP1, CTSV, MGAT1, ADSS1, SFTPB, BPNT2, NOTCH3, WIF1, NECTIN2, TPST2, SERPINH1, SLIT2, PLXND1, PF4V1, GM2A, AMY1A, RAD51D, REG3G, NPW, CKMT2, MAP1LC3A, FKBP7, CTSE, ACADSB, FAHD1, APMAP, FETUB, ALDH6A1, ENG, PSAP, PCDH10, DYNLL2, CLIC5, TIE1, TNR, LTF, LINGO1, THG1L, TCEA2, NLGN2, LILRA2, GLUL, CTSZ, PFKM, RNPEP, RELT, FGL1, RECQL, SDF2, GLIPR2, CD244, LGR5, DAPK2, GSTO1, GAS6, COL3A1, CALCB, SUB1, CCDC80, LDHC, CXCL10, HSPA1B, THBS3, FOLR2, SERPINB13, ALDH2, MDGA1, TNFAIP3, OLR1, TNFRSF19, RMDN1, MESD, CCL3, NHEJ1, MGAT2, CD5L, PDCD6IP, STAMBP, CD46, ENDOU, BTNL9, CTSB, IGSF3, GP1BA, UBE2C, CXCL11, PPID, MTRF1L, TREML1, XCL2, LYVE1, TMEM106A, SEPSECS, VNN2, FBLN5, TRIM3, ERAP2, RAP1GDS1, ANTXR1, SCUBE1, SPATA20, CPB1, FH, PLOD2, EBI3, INSL5, FBP2, FLII, CD200, PGP, NAGK, CHI3L1, TMEM132B, NT5C2, VTN, XXYLT1, TPM4, CSNK2B, CHMP2B, ATP1B2, JAG1, SMOC1, CD72, FABP1, KIAA1549L, CCL23, EGFLAM, BCAM, MFAP4, GSTZ1, PMEL, CFI, OSMR, ASPN, ANXA5, IDH1, EGLN1, GREM2, KCNAB2, CMPK1, B3GAT3, C1QC, UBE2F, CD8A, MAPRE1, RSPO1, CNTN4, METTL24, CD48, CFHR4, ADAM22, AP2A2, CRH, DNPH1, PLAAT2, GUK1, IGFBP4, PYGL, CHRD, RPE, COL18A1, RTN4R, PGLS, CRADD, DDOST, PLOD3, CLMP, PYY, ITGA2, ST3GAL6, SCGB3A1, RALB, HSPA13, CLEC4C, EMILIN3, RET, IL12B, C1QTNF9, TNFAIP6, CSF2RB, ADAM23, ACAN, UCMA, NPTX2, STAMBPL1, SCUBE3, TMEM9, CRTAM, PKM, TTL, TXNDC15, IL10RB, TFRC, PIGR, PTPRJ, OGN, GSN, CHKB, MANEA, LRRTM2, UROD, IL1R2, IFIT3, GGPS1, PTHLH, SRI, RHOC, PRSS27, NDST1, STARD5, TCL1A, NT5M, HEBP1, RNASE6, ZYX, AGER, PRSS3, GDF15, IGFBP2, PPA1, NQO2, AOC1, CDH17, KL, CRISP2, UGT1A6, ROBO2, GSS, LRRC4C, PEAR1, LECT2, SPOCK3, PDXK, PDGFRL, SPON2, ASPH, CD36, EVL, P4HB, GP6, EPHB4, ALDH1A1, DHX58, ADM2, DOC2B, COLEC10, APOC3, MX1, PDGFA, FCER2, GNMT, LRP10, UXS1, TIMP3, POSTN, SPINK2, SCARF2, PIANP, SRA1, ABLIM3, TMEM190, SLITRK5, PSMB1, CA1, SLMAP, MAPRE2, CST2, APOB, TPP1, RCN1, HSF1, NME2, HGF, RGMB, ARFIP1, CCT5, GGH, KDR, ISG15, CCS, FGR, CLSTN2, SIRPA, GREM1, PRSS57, PLXNC1, C1QTNF3, PNKP, RTP4, CAT, COL9A1, HLA-DQA2, FBP1, C5, SERPINA12, NMT1, IL2RB, ARRB1, LRP4, AKR1B1, NUDT2, HBQ1, LEPR, BPI, CST5, MMP19, WFDC5, PZP, PGM2, HSPG2, LILRA6, SIGLEC7, GSTM4, CALB2, NCAM2, STIM1, HSPA1A, PKP2, PKDCC, IL22, CNTN5, DCXR, DPEP1, COL1A1, S100A4, LY75, H6PD, LIMA1, NETO1, PDGFRB, HSD17B14, SERPINA5, ADGRG1, PF4, GPX7, CXCL12, SNX1, GPC5, GRAP2, SIGLEC14, MMP12, CCDC50, EPHB2, PARVA, PAM, ENGASE, BDH2, MIF, LCN1, NAPG, GXYLT1, SPINK6, DTD2, IFI16, AKR1D1, APOF, STX8, IRAG1, ENO2, UGDH, IGF2R, RIGI, IL6R, C1R, NT5E, HADH, ACE, PLA2R1, CMBL, ASGR1, PIP, CD59, MYOC, B4GALT1, HPSE, PDCD1LG2, NAGLU, MMAB, PRSS1, C1orf198, CA6, NUDCD3, S100A16, C1QL1, ITIH2, HDGFL3, ADAMTS13, PRDX6, CDKN1B, ACBD7, SERPINA11, ADH6, ADGRE5, CADM1, FLT4, NTN4, MIA, PTGES2, SHMT1, LRRC4B, FAM171B, FIS1, CNPY3, DNAJC10, SAA1, KLK8, CHGA, MAPK12, CREB3L4, SIRPB1, PSMB9, TGM2, FGF23, CD33, SOD3, WFDC2, CTSH, CRYGD, FCN2, SERPINA3, HAVCR1, CTRB1, ACADVL, DEFA5, SELPLG, PLAU, NECTIN4, CSRP1, PCNP, NCAM1, AMIGO2, CA13, B4GALT6, DEF6, PMM1, APOA4, ZFAND1, PLAT, PPT1, PIK3CG, GLRX, NANS, MICA, RSPO4, BCHE, TPI1, SEMA4A, CP, PTGFRN, NT5DC3, MGAT4C, TMEM132A, CR2, LDLRAP1, PSG9, GZMA, C1QTNF5, LUM, EDIL3, CASS4, KLB, LEFTY2, CCL15, HABP4, ECHS1, CPNE1, DEFB104A, PRXL2A, ENPP5, PLEKHA1, CPZ, FCRLB, GFRA1, PDIA5, ST8SIA6, CD7, MMP7, GSTM1, CLINT1, CCL19, GLB1, RRAS2, TNFRSF1A, RRM2B, PLAUR, TRIO, LRP11, ARSK, USP15, GNPTG, FAM3B, AKR1A1, CACYBP, CA11, CALCOCO2, CBR1, AIF1L, ANXA4, TNFSF12, HEXB, DECR1, DAPP1, WWOX, DTYMK, CPB2, CD274, SFRP4, LILRA4, ST6GALNAC6, GALNT13, MPG, HAPLN1, DARS2, TBCB, AGRP, LBP, BPIFA2, PDE5A, CNTN2, UPP1, ATF6B, ARG1, FRZB, CHL1, PCDH9, FCRL6, KREMEN1, MTHFS, SLITRK6, MFGE8, TFF1, SELENOM, COCH, HRG, SIRPG, NNMT, DOK2, SERPINA1, SNX8, SPINK1, METAP1, PRTN3, SH3GLB2, HDHD2, KRT20, SPART, SRL, SULT1A3, MATN2, PCOLCE, NQO1, SHH, COL11A2, TESC, LEAP2, LMAN2L, CRIPTO, FKBP4, ANXA1, PLXNA4, SPINK4, CA12, ECM1, PENK, CFHR2, CCL22, BRD2, ARHGEF25, CCL8, LMAN2, LRIG3, CCN3, GLIPR1, AMBP, POFUT1, HSP90B1, IL27RA, MVD, HK2, DBI, CPLX1, BTN3A3, CHST15, ST3GAL1, MET, TNFSF14, CYTL1, PSG5, NDRG3, KLK13, HBEGF, RNASET2, PCSK1, LY9, CD209, SELP, SLPI, MCL1, ADA2, PDGFRA, CXCL6, PSMB4, SORD, GFRAL, MTHFSD, SUMO3, DKK3, EFNA3, CRELD1, SEMA3G, GZMK, ITPA, IFNLR1, CAMP, B3GLCT, MSMP, NUDT12, FCMR, NRP2, IL7R, DTX3L, EPHA2, SEMA6A, S100A7, MSMB, SPON1, PRKCSH, KIT, DLL1, BMPER, CES1, SMPD1, CCNH, ROBO1, C6, NOG, LTBP4, SPINT3, HS3ST3B1, SERPINB4, APOA1, NPTX1, CLSTN1, DLK2, MANSC1, TMEM132C, PHPT1, ECH1, TPSAB1, ACYP2, CREG1, CA3, CLPS, TWSG1, ENTPD1, PLXNB2, NTF3, FAM20A, CR1, MTHFD2, CPOX, THBS4, NFKB1, MMP10, FAM151A, RSPO3, SEMA3E, ITIH4, EVA1C, KLK3, F11, AMY2B, GPC1, HINT1, EPHA1, LYZ, CCM2, PTPN9, SDSL, FCN1, FLRT3, ANGPTL4, IGLL1, PSME2, MRC2, GKN2, ENPP7, HTRA1, ALAD, CCN5, AKR1C3, TFPI2, RNASE3, FAM234B, SMPDL3A, INSR, PTPRU, COLEC12, TNFRSF17, NEGR1, PIP4K2A, GATM, XPNPEP1, NEO1, CA10, TIMD4, BCAT2, IGFALS, KRT5, TCN2, NTNG1, APOL1, TGFBR3, AFM, TPST1, ATXN3, SEMA5A, MARK3, POFUT3, SERPINF1, IDUA, MAPK3, PRSS8, PGD, GZMM, TNFSF8, SIGLEC5, ASAH2, CD248, TFF3, POGLUT3, PRSS2, CCL16, PRSS22, PAICS, SULT2A1, GBP2, KLRB1, PTGR1, QPCT, MATN4, AMY2A, ASIP, WFIKKN2, CCL21, REG4, ENTPD5, ANGPTL3, GP5, NOTCH1, VSIR, GNLY, PGLYRP3
Column: elife-101584-supp1.xlsx-Supplementary_File_1C-Protein

Genes (1927): AAMDC, JAM2, SLAMF8, HS6ST1, KRT5, TPR, IGDCC4, CCDC50, CEACAM1, SPRR3, LDLRAP1, PALM2AKAP2, HPSE, NADK, KITLG, CNTN1, CA11, ROR1, F2, THBD, PDE5A, TPP1, CD207, BSG, NOTCH3, HSD17B14, PAG1, F13B, CFHR4, REEP4, CD58, ZFYVE19, FGFBP1, BID, CLEC3B, PNLIPRP2, CRISP3, GPA33, MCAM, FGFR2, DTYMK, EGFL7, EXTL1, LILRB1, MYBPC2, ASGR2, HAVCR2, PRKAB1, ICAM5, BPIFA2, CA2, PAFAH2, ASPSCR1, LILRA3, CST6, KIR2DL2, CD59, RET, AREG, RTBDN, TNFRSF10C, OSCAR, NFKBIE, MIA, YES1, DYNLT1, SERPINB5, LPCAT2, CD84, GZMB, WWP2, CEACAM5, HEXIM1, DRAXIN, FCGR2A, REG4, LAP3, CCL13, SH3GLB2, EIF5, CD4, ACE, TMSB10, FXN, TRIM58, MYDGF, CRNN, ADGRE2, DECR1, NUDT16, NECTIN2, FCGR2B, SFTPD, LMNB2, TANK, ICAM1, ANGPTL4, PNLIPRP1, CTSO, CPXM2, CLSTN2, GALNT7, IFNAR1, MEGF9, CDH15, WFDC1, MAPK9, CXCL17, ATP5IF1, TNFRSF21, CCL17, PCDH7, BCL2L15, MERTK, KAZALD1, YOD1, PDCD6, CTRL, HMBS, BOLA2, IL18R1, CELA3A, CASP10, SPESP1, SIGLEC8, TREM2, PDZD2, STK4, PADI2, CD2AP, SERPINH1, ERBB3, PKD1, CTSD, THBS2, EPGN, FKBP4, REG1B, PLAUR, DNMBP, DBI, FSHB, RBP1, FURIN, ANXA5, EPHB6, ITGA6, ICOSLG, PYY, PTPRH, DCXR, CAT, MINDY1, BST2, IFIT3, ADAMTS15, LCN2, PARP1, C1S, LACRT, CLUL1, INPP1, APP, DBN1, DTD1, IL17F, CLEC7A, TIE1, TF, FIS1, RGMB, MMUT, SCRG1, CD27, CNTN3, APOF, RBPMS2, CSF1, GOT1, GRAP2, VSIG10, ENTPD2, TLR4, DSG3, PGLYRP4, ECI2, HPGDS, EPPK1, SCLY, CD109, DEFA1B, PDGFC, SPINK1, TGFB1, SHH, VEGFC, PDGFA, SOD2, CTSV, RTN4R, CNTN2, VCAN, HYOU1, CAPG, CRYGD, JPT2, MPHOSPH8, OSTN, CTSS, LRRC25, SCG2, SAA4, CD300A, AZU1, TNN, COL3A1, CD14, FABP9, PRAP1, C8B, PFKFB2, CXCL1, PPIE, SEC31A, PZP, NCR1, CPQ, MAMDC2, STX4, HSBP1, BRSK2, CEP85, CCER2, ATRAID, FAM171B, KLK15, LGALS8, TNFRSF4, ANXA3, ARSB, ACAA1, SWAP70, TGFBR1, LRRC38, REG3A, HSPB1, TNFRSF11B, RHOC, ARHGEF10, VNN1, ZBTB17, IGFBP2, ACTA2, CD160, F11R, PIGR, AGER, SLC4A1, ANG, UPB1, KLRF1, IL22RA1, CDSN, TPK1, IL7R, VNN2, FNTA, CHMP6, GLO1, PALM, CASP7, SLAMF1, HIP1, INSL5, CLEC14A, C7, PVR, MICA, ADGRD1, GFRA2, PPME1, CPM, MYOM3, TK1, GFRAL, PTH1R, CD276, CCN1, KLK4, USP28, NPC2, MATN3, MFAP4, PON1, CNTNAP4, TIMP2, MMP1, RARRES2, PLXDC1, BCAM, SIRPB1, NPTX1, NPY, SFTPA2, CXCL6, AKR1B1, AMOTL2, SEZ6L, SMAD3, COL15A1, POMC, RANBP1, TFPI2, ELOA, ACOX1, FLT3, CLEC12A, LAG3, AFP, SELP, ADAMTSL4, NOS1, TYRP1, CCL24, GLRX5, DNPEP, CD55, IL6R, PTS, FSTL3, SUMF2, RNF149, CGB3, FOXO1, PCDH12, SH2B3, C1QTNF9, DPEP1, PAPPA, MESD, PLA2G1B, TRDMT1, EPHA1, PDGFRB, FBLN2, GPIHBP1, ACHE, CTRC, ARG1, FLT3LG, CXCL10, BPIFB1, S100A12, CD300LG, CRELD2, ENO1, SERPINB9, GIPC3, PRG3, ANPEP, SLURP1, TFF2, TFPI, IL7, TSPAN1, VTI1A, REN, SEMA7A, NINJ1, CPB2, SMPDL3A, LTA, DCTPP1, DXO, RBP7, SFTPA1, XRCC4, LAMA4, STC1, ACADM, VSTM1, ANGPTL2, CHCHD6, ADAM12, FOXJ3, CSF3, NSFL1C, NPL, PYDC1, SELPLG, MZB1, SMOC1, GGT1, CES2, TOP2B, LRPAP1, CLEC4G, LHPP, CEACAM16, ELN, C1QA, HMCN2, GP5, CEACAM6, PHLDB1, CLIP2, ADAM9, ENTR1, FGF2, FAM3B, C2orf69, HEG1, ERC2, KLK10, CCL4, CEACAM19, CACYBP, CFHR2, GALNT10, RPE, PTX3, PTN, BTN3A2, SAMD9L, PLA2G15, TNFRSF8, DMP1, TXN, SIGLEC5, MAN1A2, ITGA11, PLA2G7, DEFB104A, CCN2, DDAH1, TREH, FUOM, AGRP, LY96, SIGLEC6, RNASE10, PSME2, CD244, CRELD1, ROBO4, NPPB, PCBD1, LYAR, PEAR1, PTPRS, STX7, IL10, PLA2G4A, GC, COL5A1, ENO2, CDKN1A, CDC27, IL1RAP, GLT8D2, SAT2, THOP1, CD200, FABP2, CFD, SPARC, RRM2B, GHR, SDHB, CA1, IL6ST, EDDM3B, OLFM4, PBLD, EFCAB14, ARB2A, RBM17, SERPIND1, INHBC, FCRL1, CXCL11, RABEPK, APPL2, OSMR, IL19, SCPEP1, PPBP, CEP152, SORT1, BCAT1, RILP, IGFBP1, COL2A1, ART5, SLC39A5, BLVRB, ZBP1, PTPRC, NUDT5, C9, ITIH3, TCN1, ACAN, ASAH2, TTF2, SNCG, PTPRZ1, LYVE1, FCAR, ALDH1A1, GSTA1, SPAG1, CSPG4, CD5L, BANK1, AHCY, GZMH, ANGPT2, PTPRN2, PCDH1, FBP1, ADIPOQ, GGCT, ADGRE5, PAEP, CD164, LCP1, BIN2, DOC2B, CCS, LILRA5, ERP44, IL1R2, F12, TFRC, B3GNT7, GLRX, CLEC5A, SIRT2, DSG2, TRIM25, AHNAK2, AXIN1, LIPF, F2R, GPC1, MET, FOLR2, TPSD1, PMVK, CCL8, HLA-E, IDUA, TJAP1, CCL11, PPP2R5A, AMBN, IL36G, VSIG10L, SBSN, NID1, ATRN, TIMD4, CEP112, EFNA1, ESAM, TALDO1, SSC5D, VAMP5, SUSD4, GBP4, TNFSF12, EPHB4, ODAM, BGLAP, VAV3, PRSS8, CTSL, ECE1, APOA2, ZBTB16, SNX18, ADAMTS4, DAPK2, KRT19, SERPINE2, CFHR5, SNX9, OXT, MILR1, DPT, GFRA3, QDPR, SIRPA, CSF2, VEGFA, RNASEH2A, DPP7, SPINT1, OCLN, UMOD, SERPINA1, PTGDS, TNFSF11, NELL1, UNC5D, IL16, CXCL9, SPRY2, ANGPTL7, LECT2, SPON1, COL6A3, MSRA, HS1BP3, DCTD, CYTL1, CPTP, DTNB, ACYP1, RGMA, SCARF2, ANKMY2, LMOD1, KIRREL2, CNTN5, C2CD2L, PDCD1, CALCB, NAGK, PEPD, ITGAV, F7, GAL, NUB1, COL1A1, ACOT13, MAP4K5, ARFIP1, SERPINI2, PGF, COL4A1, ITGB7, TNFSF10, IMMT, GFAP, TCTN3, FCN2, FST, HGF, MDH1, EPHA4, TIMP4, NBL1, TNFAIP8, NTRK2, GPRC5C, SGSH, SIGLEC10, GPR37, MDK, ITGAM, ANKRD54, CRYM, EPS8L2, RABEP1, ITGA2, MELTF, SNX15, TEX101, CA12, TNFRSF10B, AMY1C, LUZP2, FAM3C, CASP1, SORD, FNDC1, PENK, PCSK9, SERPINA4, HMOX1, OTOA, PI3, GPHA2, CCL28, FES, CES3, PLSCR3, RIGI, VAT1, CXCL16, NEXN, CALCOCO2, PRKG1, TOR1AIP1, DPP4, SEL1L, COL18A1, CCL16, APOH, CLEC11A, APOM, KYNU, SNED1, PGA4, COCH, MANSC4, LZTFL1, FOLR3, RNASE4, SELENOP, TDRKH, PRELP, STX8, SLC27A4, LYPD3, ARHGAP45, GNPDA2, PRTG, ENO3, STAB2, RBP5, SERPINA12, CLGN, DNAJB6, ANXA11, F3, CD38, DKK3, IL12RB1, YAP1, RAB44, TMEM132A, GNAS, CGREF1, TIMM10, SF3B4, CD80, CEBPB, TPPP3, CD79B, SUMF1, ULBP2, CPA1, SLITRK6, ARG2, YJU2, KLK13, AGXT, DNAJC6, TG, PMS1, GGH, DDT, APOA1, IGF2R, CEP170, CC2D1A, CWC15, C2, BCHE, GHRL, SERPINA3, SCARF1, CLSTN3, CSTB, IL15RA, HDDC2, GDF15, SMARCA2, GPNMB, TACSTD2, PCDH17, TRAF2, ACP6, OLR1, LYPD8, IGHMBP2, MAP2, MRI1, CASP8, TREML2, SIAE, CCL5, BTC, FGFBP3, ERN1, LTBR, CPE, TNC, PRSS22, S100A4, ARHGAP25, DPP10, TEK, FGFR4, UROD, SPINT3, NRTN, ALDH5A1, PXN, CALB2, NTRK3, UNG, AMIGO1, AGR2, JAM3, ZP3, CA4, KLK11, AGT, QSOX1, LILRA6, TNXB, LRCH4, ENPEP, CNPY4, CELA2A, ITGAL, GRIK2, MAVS, HMOX2, SMPD3, EVI5, RABGAP1L, RELT, CANT1, LILRA2, GM2A, DRC8, CENPF, CTRB1, PRDX2, HDGF, CAPS, KDR, BAG3, PAMR1, RBKS, AHSG, CD72, PRDX1, FLT4, VASH1, KLRB1, RETN, CHL1, KLKB1, TNF, NMNAT1, LGALS3BP, IGFBPL1, LIFR, FGF5, ASAH1, CXCL5, CXCL8, CDHR1, GUSB, FGL1, ENTPD5, IDI2, TARBP2, CLEC4M, NOS3, HBQ1, CPA4, PIK3IP1, UBE2L6, LACTB2, LPL, PARK7, BCR, NOMO1, CCN3, GSTA3, CCL22, VCPKMT, ENAH, A1BG, CACNB3, SOD3, PKLR, BACC1, CD70, MAPK13, BACH1, SCG3, SFRP4, DSCAM, LYSMD3, ANGPTL1, KEL, CXCL14, APEX1, CELSR2, PDLIM7, RNASET2, SRP14, CBLN4, MAX, ENDOU, SERPINA5, TSPYL1, DDR1, GMPR, C3, PRG2, CXADR, FGA, TGFBI, BTN2A1, PCSK7, KLK1, ADAMTS8, CYB5R2, CTSB, ITIH5, GPR15LG, OGA, RARRES1, TRIM21, MPO, AMFR, SEZ6L2, WFIKKN1, ADAM23, CA14, BNIP3L, AGRN, HIP1R, AXL, VSIG2, ERMAP, MAN2B2, C1R, LGALS7, ENPP7, APOC1, SNAP25, CHGB, ICAM4, TRIM40, PHACTR2, MATN2, FRZB, CCL2, SULT1A1, BLMH, FABP1, CRTAC1, SLC16A1, C1RL, SIL1, FKBP7, TBC1D23, WASF3, FCRL5, VPS4B, PTPRM, ANXA10, SMOC2, ING1, FCAMR, DNAJC21, IGFBP3, ANGPT1, RPL14, PACS2, DLK1, CD300LF, CDH6, CPA2, TEF, SFRP1, VSNL1, IL32, CDHR5, IL17C, GP2, THSD1, TP53, GRN, DNAJB14, PLXNA4, PRSS27, IL17RB, AOC3, GCHFR, C1QTNF5, SIGLEC9, PRSS2, IL12B, BST1, RNF43, PRDX3, PSME1, NAGA, IL34, VSTM2L, GOLGA3, IGF1R, INPP5D, NT5E, EREG, SDK2, NIT2, ROBO2, AMPD3, ABL1, SPRED2, LRP11, ACVRL1, EGFLAM, MMP3, SNAP29, SERPINE1, RWDD1, HSPB6, ENTPD6, CLEC1B, SUGP1, GSTP1, VWC2L, CTSE, CNDP1, SMPD1, ITIH4, WASF1, SLITRK1, IFNG, SPP1, MME, GGACT, CPPED1, HDGFL2, MGLL, MDGA1, IFNGR1, S100A13, LGALS9, LEPR, GRP, VWA1, ITGB5, TNFRSF14, LAYN, NCF2, PCOLCE, COL28A1, CHLSN, AP3B1, ADAM15, MTHFSD, GPR158, B4GALT1, IFNL1, PRSS53, PRKD2, SDCCAG8, ADGRB3, PILRA, GAS2, GBP2, NOTCH2, DHRS4L2, FARSA, ADAMTSL5, EGFR, MYOM2, HADH, IGFBP7, EPO, AMBP, FCRL3, MOG, LILRB4, SPOCK1, DAPP1, CLMP, PPCDC, NELL2, MANF, CAMKK1, C1QTNF6, WFDC12, GDNF, SAXO6, PRRT3, CHAD, MTIF3, BMP6, DBNL, GASK1A, LBP, MTHFD2, SIGLEC7, CASP9, IMPA1, KLRK1, ACY1, ADGRE1, FABP3, OMD, TSPAN8, ART3, PRND, PSRC1, COMMD1, LY9, ARHGEF5, CD6, VIT, ZPR1, MTR, KIFBP, MOCS2, SLA2, CALB1, SPTLC1, BAMBI, OXCT1, IST1, ROBO1, MINK1, SUSD5, TXNDC5, TBCC, ERI1, MAMDC4, FAM20A, ENG, SOST, GLB1, SNCA, AIF1L, FTCD, NFASC, SHPK, LY6D, LAIR1, NMI, NXPH3, DCBLD2, SEPTIN8, SHISA5, NCS1, PSAPL1, TNFRSF11A, FGR, ENPP5, FUT8, LTA4H, AFAP1, LRIG1, GIMAP8, TAB2, TP53I3, IL36R, TNFRSF12A, TGFBR2, PRDX6, CR2, SH3BP1, PROS1, PLAU, FADD, FCER1A, NPTXR, REG1A, PDIA5, FCRLB, GBP1, PLPBP, ANXA2, LRRN1, CD248, GALNT5, CD40, IL5RA, ARSA, UBAC1, ITGBL1, SPON2, DOK2, KIR3DL1, MIF, OPTC, CASP3, STX16, TMED8, DCC, CHMP1A, PILRB, PPM1F, SV2A, PSMG4, DSG4, PRR4, TBC1D17, CLU, GORASP2, DBH, KLK7, ADAMTS16, S100P, GSTM4, CPXM1, CDHR2, PON3, TACC3, NUDT2, PRCP, TNFSF8, KIAA0319, CD164L2, SHBG, ENPP6, FLRT2, DUSP29, FOLH1, TNFSF13, S100A11, CCL20, CD8A, CA9, ASRGL1, NCAM1, TGFA, ERBB2, CIAPIN1, PAXX, NT5C3A, DPP6, ASPN, ITGB2, MAPKAPK2, ITPR1, COL24A1, BAIAP2, PLXDC2, ATOX1, SPARCL1, CRIP2, RSPO3, LPA, ACP5, CST1, XCL1, GATD3, GSN, CSF3R, NFE2, HSPA2, CRACR2A, TNFSF13B, RASSF2, CST7, NHLRC3, PLCB2, IPCEF1, CSF1R, FN1, WFDC2, CERT1, NUMB, VWF, S100A3, TIMP3, MB, DKKL1, HGFAC, CHIT1, SUSD2, RAB11FIP3, ADA2, WARS1, PDZK1, CTSC, GFRA1, THY1, CTSZ, PLTP, MEP1A, CDH5, CD22, MITD1, CFI, PI16, ENSA, PIK3AP1, EFEMP1, PCDH9, CST3, SERPINA6, TFF3, FCN1, PRDX5, CKAP4, SPINK5, MSLN, PROK1, ALPP, TFF1, NHERF2, NFATC1, CSF2RB, CHRDL2, CLIC5, TLR1, CST5, VAMP8, GART, IL17D, SCGN, GNLY, IDO1, CCL19, CRIM1, GP1BB, C6orf58, EIF2AK3, QPCT, MUC13, UROS, PDIA4, FXYD5, CLEC10A, GCNT1, DPY30, FASLG, GRPEL1, NTF3, DPEP2, CHGA, CCL14, MMP8, FAM3D, NIT1, AMY2B, GRK5, BPIFB2, MUC2, HEBP1, APCS, TXNRD1, MMP10, KLB, IL27, S100A16, CTSH, NECTIN4, LGALS1, CRISP2, SERPINI1, CRH, SUSD1, PSG1, SCAMP3, SERPINF2, FKBP5, CREG1, SLAMF6, PODXL2, ADAMTS1, COMT, AKR7L, ERBB4, ICAM3, CTSF, PLA2G2A, LRIG3, TPMT, TGOLN2, KIT, LYZL2, AARSD1, SOD1, TNR, CD86, MRC1, TIGAR, AKR1C4, AFM, AIF1, TMPRSS15, PIBF1, TNFRSF13C, FCER2, ECHDC3, TMPRSS11D, APOBR, CALCA, EDF1, IGSF9, FCRL6, DNER, LMNB1, CD274, TNFRSF17, LCN15, OGN, DLL1, FHIT, KRT18, GPC5, LAIR2, FKBP1B, CDNF, APBB1IP, PSTPIP2, FUCA1, GSR, KLK12, MARCO, ESYT2, PXDNL, PPL, SCGB1A1, IGSF21, CCDC134, CD48, SEMA3F, CDCP1, CD74, OPLAH, FABP4, CGA, CEACAM8, SPINK8, NPHS1, SERPINF1, VMO1, MCEMP1, C19orf12, TAFA5, SORCS2, BTN1A1, IGSF8, SESTD1, TTR, GUCA2A, F10, CKMT1A, MFGE8, APOL1, MBL2, SUOX, FDX1, DDI2, TMEM106A, SLC39A14, GAS6, PGLYRP2, KLK14, THTPA, TNFRSF13B, CTF1, INSL4, ORM1, ST3GAL1, GALNT3, CR1, CD33, TST, NAA80, PDCD5, C5, FGF23, SEMA4D, NRCAM, IL1R1, CPVL, TDP1, LRG1, PCDHB15, CAPN3, AKT3, PSCA, CD28, MMP9, SPINK2, FABP6, SELE, KLRD1, GSTT2B, NHERF1, ADD1, SORBS1, BCL2, PSAP, GMPR2, EZR, TNFRSF6B, CD200R1, LXN, CA5A, IQGAP2, CCDC80, GP1BA, SCRN1, CD209, FGF21, EGLN1, CCN5, CTHRC1, TGM2, MCEE, LTB, CD5, PRTN3, IL22, PVALB, NT5C, BOLA1, CD1C, SCGB3A1, FAM13A, CCL7, CDH17, CCL18, EDIL3, COL9A1, ADH1B, SERPING1, CCL26, DNPH1, B4GAT1, TYMP, FCGR3B, CCL25, IFNGR2, EDN1, IFNLR1, RECK, ITPA, THPO, PAM, EPHX2, ECM1, BCAN, TIPE2, PROCR, TMEM25, ATXN10, NPTX2, HCLS1, PTPRB, LATS1, CPOX, ST13, ISM1, GFER, RBP2, EIF2AK2, RNASE3, CHAC2, SELL, OGFR, RNASE1, MMP7, ENPP2, EDAR, ADGRG1, TBCA, CCL21, LRRC37A2, HSPG2, MMP13, ADA, HPCAL1, CEP43, KLK3, IL4R, KLK6, KYAT1, GIPC2, PLIN3, SEZ6, GP6, IL33R, PNMA1, SULT2A1, MICALL2, GIMAP7, NCR3LG1, FUT5, ANGPTL3, ESM1, GZMA, NAPRT, KIR2DL3, FSTL1, MTSS1, VASN, EBAG9, ADM, SERPINA9, BTD, C1orf116, CIT, CXCL13, CNP, USP8, BMP10, MMP12, PINLYP, REG3G, TCL1A, TGFBR3, TNFRSF1B, CMC1, IL18, LTBP2, CPB1, TSC22D1, THBS4, PTPRR, CDH23, PSMD9, CDH3, MSR1, LSP1, LGALS3, DDHD2, PLXNB2, CX3CL1, S100A14, CXCL12, PCBP2, INSR, WFIKKN2, TPSAB1, PKD2, PTPRK, RAPGEF2, TINAGL1, AHSP, EHD3, ICAM2, CCL27, NAP1L4, ACP1, MGMT, CD300C, HSDL2, LAMB1, IGFBP4, AMN, MSMB, LILRB2, MEP1B, IL18BP, TMPRSS5, MUC16, PDGFRA, GIT1, SLIT2, PARD3, CRIPTO, GGT5, DEFB4B, CCN4, TYRO3, MAP2K1, KIR3DL2, NOTCH1, CRADD, PRTFDC1, POSTN, IL2RA, CRYBB1, ECHS1, CBS, NAAA, RSPO1, FOLR1, IL10RA, VTCN1, MEGF11, ACRBP, ATXN2L, TBCB, PHYKPL, FAP, SDC1, ADH4, RAB2B, LRTM2, EHBP1, SLMAP, RNASE6, LGMN, TNFRSF9, CNTNAP2, DTX3, LRRFIP1, NME3, APRT, EIF4G3, BDNF, PGLYRP1, NFKB1, AP1G2, SCGB3A2, LCAT, PER3, CEMIP2, TXNDC15, RLN2, ADAMTSL2, C1QL2, LAMP3, F11, PM20D1, CILP, PEBP1, CD177, APOD, SSC4D, OMG, KIF1C, FCRL2, APOA4, FAS, AKAP12, RALB, CD302, SIGLEC1, RILPL2, DSC2, COMP, VEGFB, KLK8, CD300E, CNTN4, TRIM5, MSTN, CD7, FABP5, CHCHD10, TNFAIP2, CRYZL1, ASGR1, METAP1D, SERPINC1, SPINK6, CRTAM, RIDA, HBEGF, DNAJB1, WIF1, LAT2, SDC4, TNFSF14, MXRA8, CA3, ITGB6, HAVCR1, MTUS1, UXS1, ABHD14B, DDC, ATXN3, SCN4B, CA13, NOS2, OMP, MECR, CEP20, NPPC, HRG, CEACAM20, PLAT, COQ7, HJV, NPDC1, CD226, COLEC12, GCLM, FBN2, ST6GAL1, CTBS, VSIR, HYAL1, SERPINB8, EFHD1, CALCOCO1, VCAM1, ANXA4, GMFG, AHNAK, TIGIT, AMIGO2, C4BPB, NCAM2, OSM, IFI30, ARL2BP, ITIH1, NFU1, PECR, LILRB5, PDCD1LG2, DARS1, TNFRSF10A, TNFRSF1A, CFH, CD83, CD34, STAMBP, NEO1, RRM2, LY75, SEPTIN9, SKAP1, NCAN, MEPE, IL17RA, GNPDA1, PKN3, EGF, CD46, C1QTNF1, PLB1, MAD1L1, INHBB, PDIA3, SERPINB6, ADAMTS13, HBZ, CHI3L1, GALNT2, EPHA2, SCARB2, PON2, OBP2B, CD101, PTGES2, MYO9B, EFNA4, DKK4, IL31RA, NUCB2, STAT2, SETMAR, CES1, CA6, TLR3, CDA, TCN2, RTN4IP1, LONP1, BOC, AOC1, ISLR2, GRHPR, IGFBP6, ALDH3A1, VGF, TGFB2, STXBP1, WNT9A, HAGH, LAMP1, MEGF10, SERPINB1, PGD, LHB, ACRV1, CETN3, FETUB, PLA2G10, SCARA5, LGALS4, ATP6V1G2, PTGR1, RAB6A, DNAJA4, PMM2, ADAM22, TSPAN15, CLPS, ALCAM, FGFBP2, NAGPA, MYOC, HRC, STC2, PPP1R14D, CD36, DKK1, HS3ST3B1, LAT, PADI4, FKBPL, P4HB, TXNDC9, CDON, PF4, BMPER, HNMT, CLEC1A, SEMA6C, PROC, SLAMF7, CCL23, DNM1, CDH2, AMY2A, ADAM8, KHK, ACADSB, KIR2DS4, IL10RB, TNFRSF19, IL1RN, IL20RB, CCL15, CARHSP1, VWC2, PODXL, MASP1, IL36A, IGSF3, NRP1
Column: elife-101584-supp1.xlsx-Supplementary_File_1D-Protein

Genes (20): KLB, SPARCL1, CTSB, KLK3, ACP6, SERPINA3, FAS, TLR1, RET, MSMB, SERPINF2, NPPB, F11, DPT, IL1R2, BPIFB1, ACE, SERPINA12, NFASC, PLTP
Column: elife-101584-supp1.xlsx-Supplementary_File_1E-Proteins_with_FDR_corrected_significant_associations_in_both_datasets

Genes (45): IL11RA, IL6R, FGA, CA12, NOTCH2, ERAP2, ACE, FCGR3A, RRM2B, PSCA, TFPI, TYMP, ALAD, KLKB1, PGF, DBH, ITGB2, PDCD1LG2, IL1R1, LGALS3, PLG, KLB, CASP10, PLA2G2A, FGFR3, IL15RA, TACSTD2, C5, ADM, BCHE, LAMC2, ITGB7, MMP3, CASP8, TNFRSF10B, NCAM1, IL10RB, HSPB1, HSPA1A, PRKAB1, ITGA2, F11, CA4, RET, PLA2G10
Column: elife-101584-supp1.xlsx-Supplementary_File_1F-Drug_Target

Genes (43): IL10RB, PSCA, ADM, FGA, TYMP, ITGA2, IL1R1, TACSTD2, PDCD1LG2, PLA2G10, CASP8, ACE, FCGR3A, FGFR3, TFPI, KLKB1, PLG, CASP10, PRKAB1, ITGB2, BCHE, KLB, DBH, PLA2G2A, IL15RA, HSPB1, CA12, ERAP2, RRM2B, PGF, CA4, RET, ITGB7, F11, MMP3, NCAM1, LGALS3, LAMC2, NOTCH2, TNFRSF10B, IL6R, ALAD, C5
Column: elife-101584-supp1.xlsx-Supplementary_File_1F-Unnamed_2

Paper: PMC12622964
